Paper: PMC10542516 (part 3 of 3)
Source: Rummagene, which extracts columns of genes from supplementary tables. Genes are given as human symbols even where the study used another organism, and not in the table's order.

Column: media-1.xlsx-Day8_Conserved_vs_Unique-Normal_Dn_0_4
Caption: showing an increase and 182 showing a decrease by day 8 of EPC treatment (**Supplementary Table 1**)
Genes (164): AARS1, ABL2, ADAM19, ADM2, ALDH1L2, AMIGO2, AP3M2, ARHGAP18, ARHGEF2, ASNS, ASPH, ATF4, ATF5, ATP11C, ATP8B1, AXL, BAIAP2L1, BCAR3, BCL3, BICC1, BMAL2, CA9, CALB2, CARS1, CCDC14, CCL11, CCND1, CCSAP, CD2AP, CDCP1, CEBPG, CHAC1, CISD1, CNNM2, CNTN5, COL12A1, COL13A1, COXFA4L2, CREB3L1, DACH1, DENND1B, DNMBP, DOP1B, DPF3, DUSP14, DUSP6, EGR1, EIF4EBP1, EML4, ENO1, EPPK1, EPRS1, ETV5, EZR, FAM20C, FCHSD2, FLNB, FLNC, FOSL1, FRMD4A, GAPDH, GDF15, GLI1, GPT2, HMGA1, HMGA2, HYCC1, IARS1, IER5L, IFFO2, IL33, IL6, INHBE, ITPRID2, KCNA3, KCTD16, KHDRBS3, KLHL5, KRT15, KRT18, KRT19, KRT34, KRT8, LIF, LOX, LOXL2, LYPD1, MAP3K7CL, MICAL2, MTHFD2, MXRA5, MYO1B, NEK7, NHS, NMT2, NTM, NUAK1, PACS1, PAK1, PCED1B, PCK2, PDCD1LG2, PDGFC, PDK1, PFKP, PHGDH, PHTF2, PIMREG, PKM, POU2F2, PRDX6, PSAT1, PSTPIP2, PTPRB, PTPRK, PVR, PXN, RAB3B, RFX2, RGMB, RGS3, RIN3, RPS6KA6, SACS, SEMA7A, SERPINB7, SHB, SHMT2, SIPA1L3, SLC14A1, SLC1A5, SLC2A3, SLC6A9, SLC7A1, SLC7A5, SLC9A7, SMURF2, SPRED2, SPRY2, SRGAP2, SSTR1, STK39, SYT7, SYTL5, TAGLN2, TARS1, TCEA1, TMEM158, TNFSF4, TPBG, TRIB3, TSEN15, TUBA1C, TUBB, UNC5B, WARS1, WNK4, WNT7B, WWC2, XPOT, YARS1, ZNF281, ZNF703, ZPLD1

Column: media-6.xlsx-H3K27_peakAnno_LC2_FDR005_UPinE-SYMBOL
Caption: profiled the depositions of histone mark H3K27 acetylation (H3K27ac) in the EPC-treated stromal cells (**Supplementary Table 6**)
Genes (1586): AATF, ABCA1, ABCA4, ABCB4, ABCC11, ABHD12, ABHD17C, ABL2, ABLIM1, ABLIM2, ABR, ABTB2, ABTB3, ACO1, ACSL1, ACSM2A, ACTR3, ADAM12, ADAM19, ADAMTS1, ADAMTS2, ADAMTS5, ADAMTS6, ADAR, ADARB1, ADGRA2, ADGRD1, ADGRL2, ADGRL4, ADK, ADRA1B, ADTRP, AEBP1, AEBP2, AFAP1L1, AFAP1L2, AFF1, AFF3, AFG3L2, AGA, AGTRAP, AHDC1, AHR, AHRR, AIRIM, AK2, AK5, AKAP13, AKAP19, AKAP6, AKAP9, AKIRIN2, AKNAD1, ALDH1A1, ALDH1A2, ALDH1L2, ALDH2, ALDH6A1, ALDH8A1, ALG13, ALKBH5, ALOX15B, ALPK1, ALYREF, AMIGO2, AMMECR1, AMPD3, AMT, ANAPC4, ANGEL2, ANGPT1, ANKH, ANKRD10, ANKRD11, ANKRD12, ANKRD17, ANKRD30A, ANKRD30B, ANKRD55, ANO6, ANP32B, ANXA1, ANXA4, AP2A1, AP2S1, AP3B1, AP4B1, APBA1, APBA2, APBB1IP, APBB2, APBB3, APCDD1, APLP2, APOLD1, APP, APPL1, ARAP2, ARFGEF1, ARFGEF2, ARFIP2, ARG1, ARHGAP18, ARHGAP24, ARHGAP31, ARHGAP42, ARHGAP5, ARHGEF19, ARHGEF2, ARHGEF28, ARID1A, ARID2, ARK2C, ARL16, ARL2BP, ARL4D, ARL6IP6, ARMH4, ARNT, ARNT2, ARRDC3, ARRDC4, ARSJ, ARTN, ARX, ASAP1, ASAP3, ASB1, ASB15, ASCC1, ASTE1, ASXL1, ASXL3, ATAD1, ATAD2B, ATF6, ATG16L2, ATOH8, ATP1B1, ATP1B3, ATP23, ATP2A2, ATP2B1, ATP5MC1, ATP6AP2, ATP8B4, ATP9A, AUNIP, AUTS2, AVPR1A, AXIN2, B3GALT1, B4GALT5, BAIAP2L1, BANF2, BASP1, BBS2, BCAS1, BCKDHB, BCL2L1, BCL6, BCO2, BDH1, BDKRB1, BDNF, BEND4, BEST1, BHLHE41, BHMT2, BICD1, BIN1, BLID, BLM, BMAL2, BMP2K, BMP7, BMPER, BNIP3L, BNIP5, BOLA1, BRCC3, BSG, BTBD3, C11orf86, C17orf58, C19orf12, C1orf198, C1orf87, C2CD2, C6, C6orf132, C6orf89, C8B, C8orf34, C9orf152, C9orf85, CABCOCO1, CACNB2, CALCRL, CALD1, CAMK2D, CAMTA1, CAP2, CAPN12, CAPNS1, CAPRIN2, CARD16, CARD18, CASP12, CAST, CBLB, CBLL2, CBR1, CBX6, CC2D1B, CC2D2A, CCBE1, CCDC124, CCDC14, CCDC150, CCDC179, CCDC42, CCDC43, CCDC57, CCDC80, CCDC81, CCKAR, CCL2, CCL8, CCN1, CCNE2, CCR7, CCRL2, CD109, CD2, CD28, CD44, CD7, CD9, CDC14C, CDC42BPA, CDC42EP1, CDC42EP3, CDC42EP4, CDCA7, CDCP1, CDH11, CDH12, CDH17, CDH18, CDH5, CDHR3, CDK12, CDK17, CDK5RAP3, CDK6, CDK8, CEBPA, CEBPB, CENPW, CEP126, CEP135, CEP83, CETN3, CFAP20DC, CHD3, CHD6, CHI3L2, CHPF, CHRDL2, CHRM2, CHRM5, CHST2, CHST3, CHST7, CHSY1, CHSY3, CIMAP1C, CITED4, CLASP1, CLCA1, CLCN4, CLCN7, CLEC14A, CLEC2D, CLEC3A, CLIC4, CLINT1, CLIP4, CLNK, CLPTM1L, CLSTN2, CNN1, CNNM1, CNOT12, CNOT2, CNTN1, CNTN4, CNTN5, CNTN6, COCH, COL12A1, COL14A1, COL18A1, COL24A1, COL3A1, COL4A1, COL5A2, COL6A2, COL6A3, COL6A6, COL8A1, COMMD7, COP1, COPRS, COPS3, COPS8, COQ7, COX6C, CPEB1, CPEB2, CPNE5, CPO, CPT1C, CPT2, CRACD, CRAMP1, CREB5, CREBBP, CREG1, CRIPT, CRLF3, CROT, CRYGN, CSDC2, CSRNP3, CSTB, CTAGE1, CTAGE9, CTDSP1, CTPS1, CTSB, CTSL, CTSO, CTTNBP2NL, CTXN3, CUL2, CWC22, CWC27, CXCL12, CYB5B, CYBRD1, CYP26B1, CYRIA, CYTH3, DAAM1, DAB2, DAOA, DBF4B, DCBLD1, DCBLD2, DCN, DCP1B, DDAH1, DDHD1, DDIT4, DDX10, DDX53, DDX60L, DENND2A, DENND2B, DENND5A, DENND6B, DEPP1, DERA, DERL1, DESI2, DGKH, DGKI, DGLUCY, DHCR24, DHRS3, DHRS7B, DHX35, DIPK1A, DIRAS2, DISP1, DIXDC1, DKK3, DLC1, DLGAP1, DNAJB2, DNAJB6, DNAJC3, DNAJC30, DNAJC6, DNAJC7, DNM3, DNMT1, DNPEP, DOCK4, DOCK5, DOK5, DOP1B, DPF2, DPF3, DPT, DPYD, DPYSL3, DST, DTNA, DTYMK, DUSP1, DUSP10, DUT, DVL3, DYM, DYNC1H1, DYRK1A, ECI2, ECT2, EDEM3, EDNRB, EEF1AKMT1, EEF1D, EEIG1, EEPD1, EFCAB12, EFEMP1, EFNA5, EFR3A, EHD3, EHMT1, EIF3H, EIF4EBP1, ELAPOR1, EMC2, EMD, EMG1, EML4, EPAS1, EPB41L2, EPG5, EPHA1, EPHA7, ERC1, ERGIC1, ERMAP, ERRFI1, ESD, ESM1, ESPL1, ETAA1, ETFB, ETNK1, ETS1, ETV3, EVA1A, EXOC6, EXTL2, EYA3, F13A1, F2R, F3, FAAP20, FABP5, FAM107B, FAM135B, FAM167A, FAM170A, FAM171A1, FAM174B, FAM216B, FAM241A, FAM25A, FAM78B, FANK1, FARP2, FARS2, FAT4, FBLN2, FBN1, FBXL17, FBXL7, FBXO32, FBXW2, FCRLB, FDX1, FECH, FERRY3, FGD6, FGF10, FGF7, FGGY, FH, FHAD1, FHIP2B, FIGNL1, FKBP1A, FLRT2, FMN2, FMNL1, FMNL2, FN1, FOLR3, FOS, FOXC1, FOXN2, FOXP1, FPGS, FRMD4A, FRMD6, FRRS1, FRY, FSIP2, FST, FSTL1, FSTL5, FUCA2, FUT8, FZD1, FZD2, G6PC1, GAB2, GABARAPL1, GADD45A, GALNT1, GALNT13, GALNT15, GALNT2, GAREM1, GAS7, GATA2, GATA6, GATAD2A, GATD3, GBA3, GBE1, GCLM, GCNT1, GDNF, GFOD2, GGCT, GGT5, GHITM, GIGYF2, GIT2, GJA1, GLB1L2, GLCCI1, GLI3, GLIS3, GLRA3, GLS, GLUD2, GLUL, GMDS, GMPS, GNA12, GNAI1, GNAI2, GNAQ, GNPDA1, GORAB, GPAT4, GPATCH2, GPATCH4, GPC1, GPCPD1, GPR135, GPR161, GPR22, GPR84, GPRC5B, GRAMD1B, GRAMD2B, GREM1, GRHL2, GRIA1, GRIK2, GRIN2A, GSAP, GSDMD, GSDME, GSE1, GSTA3, GTF2E1, GTF2H5, H2AP, HAAO, HABP2, HAO1, HCAR2, HCCS, HDAC1, HDAC5, HDDC2, HDIP1, HECTD1, HEMK2, HERC3, HEXIM1, HGD, HGF, HIBCH, HIF1A, HIKESHI, HINT1, HIP1, HIVEP1, HK1, HKDC1, HMGA2, HMOX2, HNMT, HNRNPA3, HOXB1, HPCAL1, HPS1, HPS3, HPS4, HPSE2, HRH1, HROB, HS1BP3, HSP90AA1, HSPA6, HSPB1, HSPB7, HSPBAP1, HSPG2, HTATIP2, HTR1A, HTR1E, HTR2A, HVCN1, HYDIN, ICA1, ICAM2, ICOS, ID4, IDH1, IFFO2, IFI44, IFNA1, IFNGR1, IFT122, IFT140, IFT25, IFT43, IGF1, IGF2BP2, IGFBP1, IGFBP6, IGFL4, IKZF2, IL15, IL1R2, IL7, INCENP, INHBA, INO80, INPP4B, INPP5A, INS-IGF2, INSIG1, INSIG2, INSR, INSYN2A, INSYN2B, INTU, IPCEF1, IPO11, IPO5, IRAK1BP1, IRF2BPL, IRS2, ITGA1, ITGAV, ITGB5, ITGBL1, JADE2, JAK2, JPH1, JPH2, JUND, KANK2, KANSL1, KANSL1L, KAT6B, KATNAL1, KCNAB1, KCNC4, KCNE2, KCNE4, KCNH3, KCNJ8, KCNK1, KCNK2, KCNS2, KCTD11, KCTD21, KCTD4, KDM4C, KERA, KIAA0319L, KIAA1328, KIAA1755, KIF6, KIFAP3, KIFBP, KIRREL1, KLC1, KLF4, KLF6, KLF9, KLHL29, KLHL3, KLHL38, KMT2C, KMT5A, KRT8, KRT86, KSR1, LACC1, LAMA4, LAYN, LDHAL6B, LDHB, LDLRAD4, LECT2, LEFTY1, LEMD2, LEPR, LGR4, LHFPL2, LHFPL6, LIG4, LIMA1, LIMD1, LIPC, LLGL1, LLPH, LMAN2, LMNTD1, LMOD1, LNPK, LNX1, LPAR1, LPAR3, LPIN1, LRCH3, LRFN5, LRIG1, LRIG3, LRMDA, LRP1, LRP6, LRP8, LRRC49, LRRC69, LRRC8C, LRRC8D, LRRN3, LRTM1, LTBP1, LTBP3, LTBP4, LUC7L, LUZP1, LUZP2, LY86, LY96, LYL1, LYN, LYPD1, LYPLAL1, LYRM2, LYST, MACROD2, MAD1L1, MAFB, MAGEA4, MAGI1, MALT1, MAML3, MAP10, MAP2, MAP2K3, MAP3K20, MAP3K4, MAP3K5, MAP3K8, MAP4K4, MAPK10, MAPK6, MAPK8, MAPKAP1, MAPKBP1, MAPRE3, MARCHF7, MARK3, MARVELD1, MB21D2, MBOAT2, MCF2L2, MDFIC, MDGA2, MED12L, MED27, MED30, MEF2D, MEGF9, MEPE, MET, METTL23, MFSD1, MFSD11, MGMT, MICU1, MID1IP1, MIF, MINAR2, MLF2, MME, MMP16, MMP27, MOB2, MOB3A, MOB3B, MOK, MORF4L1, MOSPD1, MPHOSPH8, MPPED2, MPZL1, MRPL18, MRPL3, MRPL37, MRPS27, MRPS33, MSI2, MTHFD1L, MTMR2, MTMR3, MTNAP1, MTSS1, MTUS2, MUSK, MVB12A, MYADM, MYBL1, MYH10, MYH9, MYO6, MYOM1, MYPN, NAA25, NAALAD2, NAALADL2, NAMPT, NAT10, NAT9, NAV1, NAV2, NBPF1, NBPF10, NCAPD3, NCEH1, NCKAP5, NCOA7, NCOR1, NDFIP2, NDUFA11, NDUFA6, NECTIN3, NECTIN4, NEDD9, NEIL3, NEK10, NEK11, NEK7, NEMP1, NEU3, NFIA, NFIX, NGF, NHEJ1, NHSL1, NID1, NID2, NINJ1, NLGN1, NMBR, NMD3, NMNAT3, NNMT, NOCT, NOD1, NOL4, NOVA1, NPC1, NPVF, NPY4R, NR2F2, NR4A2, NR4A3, NRG3, NRIP1, NRP2, NRSN1, NRXN1, NRXN3, NSG2, NSMCE3, NT5E, NTAN1, NTRK1, NUAK1, NUDT12, NUDT3, NUMB, NUMBL, NUP88, NXPH3, ODC1, OLA1, OLFM4, OR51B6, ORMDL3, OSBPL5, OSBPL8, OSR2, OST4, OTOGL, OTOL1, OTUB1, OTULINL, OXTR, P2RY1, P3H2, P3H3, P4HA3, PABIR1, PACS1, PACSIN3, PAFAH2, PALMD, PAPSS2, PARD3, PARD3B, PARN, PARP16, PATJ, PBX1, PC, PCBD1, PCDH18, PCMTD1, PCNX1, PDCD1, PDE10A, PDE1C, PDE4B, PDE4DIP, PDE7A, PDE8B, PDGFC, PDIA5, PDLIM7, PDS5B, PDXDC1, PDZD2, PDZD8, PDZRN3, PEAK1, PELI2, PELO, PENK, PEX5, PGBD2, PGBD4, PGM2, PHF20, PHLDA1, PHLDB3, PHYHIP, PICALM, PID1, PIEZO2, PIGA, PIP5K1A, PITPNB, PITRM1, PIWIL4, PJA1, PKDCC, PKNOX2, PLAU, PLCH1, PLCL1, PLEC, PLEKHG1, PLEKHG6, PLIN2, PLOD2, PLPP3, PLPP4, PLPP7, PLPPR4, PLSCR4, PLXNA2, PMAIP1, PMP22, PNMA2, PNPT1, POC5, POFUT3, POLE3, POLH, POLR1E, POLR2B, POLR2K, POM121L12, POP4, POT1, POU2F1, POU5F1B, PPARD, PPCDC, PPHLN1, PPIC, PPIF, PPIL1, PPM1B, PPM1D, PPP1R12B, PPP1R12C, PPP1R15A, PPP1R17, PPP1R2, PPP4R2, PPP6R3, PPT1, PRDM1, PRELID3A, PRF1, PRICKLE1, PRICKLE2, PRKACB, PRKAG2, PRKCE, PRKCH, PRKCI, PRKCQ, PRKG1, PRMT2IP, PRNP, PRPF19, PRR16, PRRC1, PRRX1, PRUNE2, PSAT1, PSD3, PSG5, PSMD8, PSPH, PTCHD4, PTGER4, PTGFR, PTGFRN, PTGIR, PTGIS, PTGR1, PTGR3, PTH1R, PTP4A1, PTP4A2, PTPA, PTPN1, PTPN11, PTPN4, PTPN9, PTPRC, PTPRD, PTPRE, PTPRG, PTPRJ, PTPRK, PTPRR, PUM3, PURA, PVR, PXN, PXT1, PYDC2, PYGL, QDPR, QPCT, QSOX1, R3HCC1L, RAB11FIP5, RAB18, RAB23, RAB27A, RAB3B, RAB3GAP2, RABGAP1L, RAD54L2, RAP2A, RAPGEF6, RARB, RARRES1, RARS1, RASAL2, RASGRF2, RASGRP1, RASGRP2, RASSF5, RAVER1, RBKS, RBM14-RBM4, RBM19, RBM43, RBMS3, RBMXL2, RBP2, RBPMS, RCCD1, RDH10, RDH13, RDX, RECK, RELT, REV1, RFPL4B, RFTN1, RFTN2, RFX2, RGL1, RGS1, RGS2, RGS22, RGS7, RHBDD2, RHBDF1, RHCE, RHOB, RHOBTB1, RHOBTB2, RHOBTB3, RIC8B, RIN2, RIOX2, RIPOR3, RNASEL, RND3, RNF150, RNF214, RNF26, RNF44, RNF6, RO60, ROBO1, ROCK2, ROR2, RORA, RORB, RPLP0, RPS23, RPS6KA3, RRBP1, RREB1, RRP12, RSPO2, RTRAF, RUFY1, RUNX1T1, RUNX2, S100A7, S100Z, SAMD11, SAMD13, SAMD15, SAMD4A, SAR1A, SARNP, SASH1, SBF2, SBNO2, SCAF4, SCAI, SCAMP1, SCFD1, SCFD2, SCG2, SCGB1A1, SCLT1, SCP2, SCRG1, SCYL3, SDC4, SDHAF1, SDK1, SEH1L, SEMA3A, SEMA3D, SEMA4D, SEMA5A, SEMA6D, SEPHS1, SEPHS2, SEPTIN7, SEPTIN9, SERPINB2, SERTAD2, SETDB2, SF3B2, SFN, SFRP2, SFSWAP, SGCB, SGCD, SGIP1, SGSM3, SH2D4A, SH3BP4, SH3KBP1, SHANK2, SHB, SHISA4, SHISA6, SHPK, SHROOM3, SIK1, SIKE1, SIM1, SIN3A, SIN3B, SIPA1L3, SKI, SKIL, SKOR1, SLA, SLAIN1, SLAIN2, SLC11A2, SLC12A8, SLC14A2, SLC15A4, SLC16A12, SLC17A5, SLC18A1, SLC23A2, SLC24A1, SLC25A28, SLC25A3, SLC25A33, SLC25A45, SLC26A8, SLC29A3, SLC2A10, SLC2A5, SLC35B4, SLC35C1, SLC35D4, SLC35F1, SLC35F3, SLC35G2, SLC38A4, SLC39A9, SLC44A1, SLC45A4, SLC47A1, SLC49A4, SLC4A3, SLC4A7, SLC50A1, SLC5A11, SLC5A3, SLC6A20, SLC6A6, SLC7A1, SLC7A8, SLC9A8, SLCO3A1, SLMAP, SMAD3, SMAD6, SMARCAD1, SMARCD3, SMCHD1, SMG6, SMIM14, SMIM20, SMURF1, SMURF2, SMYD3, SNAI2, SNCA, SNCAIP, SNF8, SNRNP48, SNRPB2, SNRPF, SNTB1, SNX10, SNX12, SNX18, SNX19, SNX25, SNX5, SOBP, SORBS1, SOX5, SP140L, SPATA31D1, SPATS1, SPIDR, SPOCK1, SPOCK3, SPON1, SPRED2, SPRY2, SPSB1, SPTSSA, SQOR, SRGAP1, SRGN, SRPRB, SSPN, ST3GAL3, ST3GAL4, ST3GAL5, ST6GALNAC3, ST7L, ST8SIA1, STAM2, STARD13, STAT5A, STAT5B, STAT6, STAU2, STEAP1B, STK17A, STK4, STMN4, STRIT1, STRN4, STX18, STXBP5, SUCLA2, SUCLG2, SUFU, SUGCT, SULF1, SULF2, SUN1, SUSD6, SVIL, SYNPO2, SYT1, SYT16, SYT4, SYTL5, SZRD1, TACC1, TAF1A, TAF4B, TALDO1, TARS1, TAS2R16, TBC1D14, TBC1D5, TBC1D9, TBPL1, TBX18, TBXAS1, TCL1A, TCTN1, TDP2, TECTB, TENM2, TENM3, TENT2, TENT4B, TENT5A, TERB2, TEX44, TFEC, TFPI, TGFBI, TGFBR1, TGFBR2, THBS1, THOC7, THRB, THSD4, THSD7A, TIMP4, TJP1, TLCD4-RWDD3, TLE1, TLE2, TLE4, TLE6, TLK1, TLNRD1, TM2D3, TM4SF1, TM4SF20, TMCO5A, TMEM106B, TMEM135, TMEM156, TMEM170B, TMEM184C, TMEM229A, TMEM232, TMEM244, TMEM26, TMEM41B, TMEM51, TMEM81, TMOD1, TMX3, TNFAIP3, TNFRSF19, TNFRSF8, TNFSF18, TNFSF8, TNRC6B, TNS1, TNS4, TOMM7, TOP2B, TPBG, TPCN2, TPD52L2, TPM4, TRABD, TRABD2A, TRAF1, TRAF3IP2, TRAF3IP3, TRAK2, TRAPPC3, TRAPPC6A, TRIB2, TRIM11, TRIM35, TRIM42, TRIM44, TRMT11, TRMT61B, TRPC6, TRPS1, TSHZ3, TSKS, TSKU, TSN, TSPAN2, TSPAN5, TSPAN9, TSPYL5, TTC39B, TTC4, TUB, TUBB6, TUT7, TVP23A, TXK, TXNDC5, TXNDC8, TXNRD1, TYW1B, UACA, UBE2J2, UBE2V2, UBE3D, UBTF, UCHL1, UCN3, UGP2, UGT1A6, UHMK1, UMODL1, URI1, USO1, USP25, USP34, USP36, USP46, UTP20, UTRN, UVRAG, VAC14, VAPA, VASP, VAV3, VCAM1, VCAN, VGLL4, VPS13D, VPS25, VPS41, VPS4B, VPS9D1, VWC2L, VWF, WAPL, WARS2, WASF3, WDFY2, WDR1, WDR41, WDR74, WDR75, WDR86, WIPF2, WLS, WNT11, WNT16, WNT2B, WNT5A, WWC2, WWOX, WWP2, XDH, XPO6, XYLT1, YARS1, YBX1, YJU2B, ZBP1, ZBTB16, ZBTB20, ZBTB37, ZC2HC1B, ZC3H12A, ZC3H12C, ZDHHC16, ZFAND5, ZFHX3, ZFP36L1, ZFPM2, ZFYVE9, ZIC4, ZMIZ1, ZMPSTE24, ZMYND8, ZNF121, ZNF133, ZNF227, ZNF229, ZNF275, ZNF280D, ZNF281, ZNF300, ZNF337, ZNF343, ZNF362, ZNF365, ZNF407, ZNF425, ZNF438, ZNF516, ZNF532, ZNF557, ZNF608, ZNF618, ZNF620, ZNF621, ZNF648, ZNF680, ZNF70, ZNF717, ZNF783, ZNF839, ZP3, ZSCAN18, ZSWIM4, ZSWIM6, ZWINT, ZZZ3

Column: media-8.docx-0-Gene
Caption: calculated using delta delta Ct method and normalized GAPDH89. Primer sequences are listed in **Supplementary Table 8**
Genes (7): BMP2, FOXO1, GAPDH, IGFBP1, PRL, SPP1, WNT4

Column: media-4.xlsx-Day0_genelist-Unnamed_0
Caption: compared to normal at Day 2, Day 4, Day 6, and Day 8, respectively (**Supplementary Table 4**)
Genes (359): ACP3, ACTA2, ADAM12, ADAMTS1, ADAMTS17, ADAMTS19, ADAMTS5, ADAMTSL1, ADAP1, ADRA2C, AFAP1L2, AFF3, AK4, AKT3, ALDH1B1, ALDH1L1, ANK1, ANOS1, APCDD1L, APOD, ARHGAP1, ARHGEF4, ARHGEF5, ARRB1, ASTN2, ATP10A, ATP2B1, ATP6V0D2, ATXN7L1, AVEN, B4GALNT2, BCAT1, BDNF, BEND7, BFSP1, BHLHE41, BLVRA, BMP2K, BMP4, BRINP1, C1QTNF6, CA12, CABCOCO1, CACNA1C, CALHM5, CBLN2, CCDC69, CD200, CD55, CD83, CDH2, CDH6, CDHR3, CDK14, CHDH, CHRM3, CHST1, CHST2, CLTCL1, CNN1, CNNM1, CNTN4, COL11A1, COL15A1, COL27A1, CPE, CPS1, CRLF1, CSGALNACT1, CTSS, CX3CL1, CYGB, DACT1, DCLK2, DES, DHCR24, DKK2, DNAJB4, DNAJC6, DOP1B, DPP6, DPYSL3, DSE, DUSP10, DYSF, EDIL3, EMB, EML1, ENAH, ENOSF1, EPDR1, EPHB2, EPOR, EPPK1, ERVMER34-1, ESYT3, ETV6, EVA1A, EXTL1, FABP5, FBXO2, FBXO32, FGF14, FGFR2, FIBIN, FIGN, FLNC, FN1, FNIP2, FOXC2, FOXL1, FOXQ1, FRMD5, FST, FZD7, GAB2, GAL3ST3, GALNT10, GALNT12, GAS6, GATA6, GCH1, GDF10, GDNF, GJA3, GLS, GMNC, GPAT3, GPC4, GPC6, GPR183, GREB1L, GREM2, GRHL1, GRIN2A, GRM4, GSG1, H2AC6, H2BC21, HACD4, HAPLN1, HEG1, HID1, HLX, HSD11B1, HSD17B2, HSD17B6, HSPA2, IGSF3, IL33, IL6R, IQCJ-SCHIP1, IRX6, ISOC1, ITGA7, ITGB8, ITGBL1, JCAD, KCNC4, KCND2, KCNE4, KCNG1, KCNK6, KCNMA1, KCNMB4, KIAA1549L, KLF2, KRT18, KSR1, LDLR, LEPR, LIF, LIN7A, LRATD1, LRRC32, LXN, LZTS1, MAML3, MAN2A1, MAP1B, MAP6, MARCHF3, MBNL3, MCUB, MDFI, MDGA2, MFAP3L, MFAP5, MGAM, MGAT5, MGST1, MIPEP, MMP27, MPHOSPH6, MT1E, MT2A, MTHFD1L, MTSS1, MYH11, MYO7A, MYOCD, NALCN, NANOS1, NAV1, NBPF10, NBPF14, NCAM1, NCOA7, NDRG2, NFASC, NFIB, NGF, NIBAN1, NIPAL1, NKX3-1, NNMT, NOTCH2, NOX4, NREP, NRP2, NRTN, NRXN3, NUAK1, NXPH4, OAF, PABPC4L, PACS1, PALM, PAPPA2, PCDHB15, PCOLCE, PCSK9, PDE1C, PDE3B, PDGFA, PDGFD, PDLIM5, PDZD2, PFKP, PGM2, PKDCC, PKIG, PKP2, PLA2R1, PLCB4, PLCG2, PLCL1, PLPP4, PLPPR4, PPFIA4, PPP1R12B, PPP1R13L, PPP1R14A, PPT2, PRCD, PREX1, PRKAR1B, PRKD1, PRPSAP2, PRUNE2, PTCH1, PTCH2, PTGER4, PTGIR, PTGIS, PTPRG, PXDC1, PYROXD2, QPCT, RAB3IP, RARRES1, RASGRF2, RASGRP2, RASSF5, RETREG1, RGCC, RGS4, RIMBP3, RTL10, RUNX1, S100A3, S100A4, S1PR5, SCAND3, SCARB1, SDK1, SEL1L3, SEMA3A, SEMA3B, SEMA3C, SEMA6A, SEPTIN6, SERINC2, SERPINE1, SERPINE2, SFRP4, SGK1, SH3GL2, SHROOM4, SLC12A8, SLC22A23, SLC26A6, SLC2A5, SLC35F3, SLC38A4, SLC41A2, SLC7A5, SLC9A7, SLCO4A1, SNX8, SORBS1, SOX13, SOX6, SPINT2, SPSB1, SRGN, SSPN, ST3GAL5, SYT9, SYTL2, SYTL5, TAGLN, TBC1D8, TCF7, TCIM, TENM2, THRB, TIPE3, TLR1, TLR3, TMCC3, TMEM164, TMEM26, TMEM37, TMEM47, TMEM54, TMOD2, TNFRSF18, TNFRSF21, TNFRSF8, TNS1, TOM1L1, TPD52L1, TSPAN2, TYW1B, UCHL1, ULBP1, VCAN, VDR, VEPH1, VLDLR, VSTM2L, VSTM4, WNK4, WNT4, XK, XYLT1, ZBTB18, ZFPM2

Column: media-4.xlsx-Day0_genelist-gene_name
Caption: compared to normal at Day 2, Day 4, Day 6, and Day 8, respectively (**Supplementary Table 4**)
Genes (361): ACP3, ACTA2, ADAM12, ADAMTS1, ADAMTS17, ADAMTS19, ADAMTS5, ADAMTSL1, ADAP1, ADRA2C, AFAP1L2, AFF3, AK4, AKT3, ALDH1B1, ALDH1L1, ANK1, ANOS1, APCDD1L, APOD, ARHGAP1, ARHGEF4, ARHGEF5, ARRB1, ASTN2, ATP10A, ATP2B1, ATP6V0D2, ATXN7L1, AVEN, B4GALNT2, BCAT1, BDNF, BEND7, BFSP1, BHLHE41, BLVRA, BMP2K, BMP4, BRINP1, C1QTNF6, CA12, CABCOCO1, CACNA1C, CALHM5, CASP12, CBLN2, CCDC69, CD200, CD55, CD83, CDH2, CDH6, CDHR3, CDK14, CHDH, CHRM3, CHST1, CHST2, CLTCL1, CNN1, CNNM1, CNTN4, COL11A1, COL15A1, COL27A1, CPE, CPS1, CRLF1, CSGALNACT1, CTSS, CX3CL1, CYGB, DACT1, DCLK2, DES, DHCR24, DKK2, DNAJB4, DNAJC6, DOP1B, DPP6, DPYSL3, DSE, DUSP10, DYSF, EDIL3, EMB, EML1, ENAH, ENOSF1, EPDR1, EPHB2, EPOR, EPPK1, ERVMER34-1, ESYT3, ETV6, EVA1A, EXTL1, FABP5, FBXO2, FBXO32, FGF14, FGFR2, FIBIN, FIGN, FLNC, FN1, FNIP2, FOXC2, FOXL1, FOXQ1, FRMD5, FST, FZD7, GAB2, GAL3ST3, GALNT10, GALNT12, GAS6, GATA6, GCH1, GDF10, GDNF, GJA3, GLS, GMNC, GPAT3, GPC4, GPC6, GPR183, GREB1L, GREM2, GRHL1, GRIN2A, GRM4, GSG1, H2AC6, H2BC21, HACD4, HAPLN1, HEG1, HID1, HLX, HSD11B1, HSD17B2, HSD17B6, HSPA2, IGSF3, IL33, IL6R, IQCJ-SCHIP1, IRX6, ISOC1, ITGA7, ITGB8, ITGBL1, JCAD, KCNC4, KCND2, KCNE4, KCNG1, KCNK6, KCNMA1, KCNMB4, KIAA1549L, KLF2, KRT18, KSR1, LDLR, LEPR, LIF, LIN7A, LRATD1, LRRC32, LXN, LZTS1, MAML3, MAN2A1, MAP1B, MAP6, MARCHF3, MBNL3, MCUB, MDFI, MDGA2, MFAP3L, MFAP5, MGAM, MGAT5, MGST1, MIPEP, MMP27, MPHOSPH6, MT1E, MT2A, MTHFD1L, MTSS1, MYH11, MYO7A, MYOCD, NALCN, NANOS1, NAV1, NBPF10, NBPF14, NCAM1, NCOA7, NDRG2, NFASC, NFIB, NGF, NIBAN1, NIPAL1, NKX3-1, NNMT, NOTCH2, NOX4, NREP, NRP2, NRTN, NRXN3, NUAK1, NXPH4, OAF, PABPC4L, PACS1, PALM, PAPPA2, PCDHB15, PCOLCE, PCSK9, PDE1C, PDE3B, PDGFA, PDGFD, PDLIM5, PDZD2, PFKP, PGM2, PKDCC, PKIG, PKP2, PLA2R1, PLCB4, PLCG2, PLCL1, PLPP4, PLPPR4, PPFIA4, PPP1R12B, PPP1R13L, PPP1R14A, PPT2, PRCD, PREX1, PRKAR1B, PRKD1, PRPSAP2, PRUNE2, PTCH1, PTCH2, PTGER4, PTGIR, PTGIS, PTPRG, PXDC1, PYROXD2, QPCT, RAB3IP, RARRES1, RASGRF2, RASGRP2, RASSF5, RETREG1, RFLNA, RGCC, RGS4, RIMBP3, RTL10, RUNX1, S100A3, S100A4, S1PR5, SCAND3, SCARB1, SDK1, SEL1L3, SEMA3A, SEMA3B, SEMA3C, SEMA6A, SEPTIN6, SERINC2, SERPINE1, SERPINE2, SFRP4, SGK1, SH3GL2, SHROOM4, SLC12A8, SLC22A23, SLC26A6, SLC2A5, SLC35F3, SLC38A4, SLC41A2, SLC7A5, SLC9A7, SLCO4A1, SNX8, SORBS1, SOX13, SOX6, SPINT2, SPSB1, SRGN, SSPN, ST3GAL5, SYT9, SYTL2, SYTL5, TAGLN, TBC1D8, TCF7, TCIM, TENM2, THRB, TIPE3, TLR1, TLR3, TMCC3, TMEM164, TMEM26, TMEM37, TMEM47, TMEM54, TMOD2, TNFRSF18, TNFRSF21, TNFRSF8, TNS1, TOM1L1, TPD52L1, TSPAN2, TYW1B, UCHL1, ULBP1, VCAN, VDR, VEPH1, VLDLR, VSTM2L, VSTM4, WNK4, WNT4, XK, XYLT1, ZBTB18, ZFPM2
